Paper: PMC6459942
Gene lists read by software from the paper's tables and supplementary files (Rummagene). Names were converted to human gene symbols, whatever the organism studied; row order is not kept.

Column: fimmu-10-00670.nxml--Cytokine
Caption: a dual role both in the disease progression and host resistance are summarized in **Table 3**  Cytokines with dual role in leishmaniasisIL-4IL-13IL-17IL-18IL-1IL-3
Genes (6): IL4 IL18 IL1B IL3 IL13 IL17A
